Source: Rummagene, which extracts columns of genes from supplementary tables. Genes are given as human symbols even where the study used another organism, and not in the table's order.

Genes (36): AR, ESR1, ESRRA, GPER1, HNF4A, NR1D2, NR1H2, NR1H3, NR2C1, NR2C2, NR2E3, NR2F1, NR2F2, NR2F6, NR3C1, NR3C2, NR4A1, NR4A2, NR4A3, NR5A1, NR6A1, PGR, PGRMC1, PGRMC2, PPARA, PPARD, RARA, RARB, RARG, RORA, RORC, RXRA, RXRB, THRA, THRB, VDR
Column: v1.xml-Table_1-Nuclear_Receptor

Paper: PMC5154956
